Gene lists read by software from the paper's tables and supplementary files (Rummagene). Names were converted to human gene symbols, whatever the organism studied; row order is not kept.

Genes (14): SMAD5 SGO2 LAMA1 SEC13 PML FLT3 CLASP2 CAMK2D PSMF1 CD82 KIF2B MTR CEP192 CCNB1
Column: pone.0018636.s006.xls-Sheet1-GenSymbol
Caption: and the other figures with CANGES output table are available in Figure S1 and **Table S5**  The central SNPs from the glioblastoma multiforme case study that show a survival effect either itself or through tagSNPs. Columns from survival analysis are the following: SurvivalMarker = the SNP for which survival is estimated, Hetero OR = the odds ratio between heterozygous and homozygous genotypes, Homo OR = the odds ratio between homozygous genotypes, pvalue = the p-value.(XLS)  Click here for additional data file

Genes (111): CDC25C DDX5 DUSP6 ANAPC5 APOH EPHX2 PLCG1 BMP2 ATM RB1 PSMD13 PIK3CB DAAM2 AP2M1 PPID BUB3 CDC6 STAT1 ATF4 RPL11 PTGS2 XRCC1 CDH1 MSH2 CDC7 MIF STK36 CCT5 AR PSMB1 TAF1B KLF6 TSC2 NFATC3 BRCA2 MMP1 PAK2 PPP3CB RAD9A ATP5F1A CSF3R PPP1CC RXRA GAB1 BRCA1 CASP10 RPS6KA6 NDUFS2 IRS1 ORC2 CCNG1 TOP2A PSMA2 SDHD DNAH2 OTUD5 MLH1 LAMB1 IRAK2 LAMA4 LAMA5 BARD1 ITGA2B GSTP1 VHL POLR2A NDUFV1 NDUFB5 FLNA RELA MAP3K8 PPP3R1 MCM3 LAMA3 NFATC1 NF1 RAD17 LAMB4 BDNF CRK CDC14A DNAH3 BUB1B CDKN2A RAD1 CHEK2 FGF3 NOS2 MAPK12 LAMC2 ANXA3 SSTR3 PLA2G2A COX5A THBS1 ITGA2 CSF2RB THAP8 CDC45 NEFH TEP1 IL6 MCM2 FGF2 HIPK3 TP53BP1 WRN ERCC3 POLR2E FGFR4 CDKN1B
Column: pone.0018636.s004.xls-Sheet1-GenSymbol
Caption: whereas SIFT resulted in 2,435 functional SNPs. These prediction methods agreed for 158 SNPs (**Table S3**)  The list p53 focal genes' coding SNPs that all prediction methods in CANGES estimate of being functional. (XLS)  Click here for additional data file

Paper: PMC3075259
